Paper: PMC11906363
Gene lists read by software from the paper's tables and supplementary files (Rummagene). Names were converted to human gene symbols, whatever the organism studied; row order is not kept.

Column: 41588_2025_2097_MOESM4_ESM.xlsx-Supplementary_table_8-Unnamed_12; 41588_2025_2097_MOESM4_ESM.xlsx-Supplementary_table_8-Unnamed_13
Genes (956): CDH18, SERPINB6, AP1S3, TMLHE, CPXM1, DHX35, LRP5, SYT2, PACRGL, AFF2, GOLGA4, MOV10L1, KIF21A, LZIC, PDE9A, TECPR2, ARFGEF2, IGF2BP2, PHYHIPL, SPO11, MIMS1, BFAR, LSAMP, MLLT3, ST8SIA1, ZNF674, MYCN, COL20A1, ENPP3, RASL11B, GABRB1, ANKS1B, KRIT1, EVC, RNF5, MINPP1, SRGAP2, RASSF8, NUGGC, IL1RAPL1, RELN, TBC1D2, GMDS, NRN1L, DNAI7, CREBBP, ELF2, UBR3, NCAM2, TM7SF3, TMEM248, NSG1, TMEM132B, ARHGAP35, BMAL2, ACVR1C, DGKG, WWC3, VAT1, GOLM2, PIK3R1, VCP, PARD3, CHD6, SNX9, PRICKLE1, PAFAH2, EXOC4, ADCY5, ZNF785, ZNF638, SLC26A5, KDR, AK3, FRMPD1, PPFIBP1, RBFOX1, STPG1, MYBL2, IFT74, WDR72, BCAS3, PACS1, SRD5A2, PHLPP1, BTBD8, MMP16, NBAS, LRRK1, UNKL, FOXP2, DHRSX, RASSF5, ZNF280D, KSR2, VTI1A, SSPN, FGFR1, DLGAP1, ZNF536, SKIL, BICRA, TSLIG1, CPXM2, KIN, MAP4K3, OLFML2B, SLAIN2, IGSF1, SAMD9L, GABRA2, ZNF99, C1QTNF1, INPP5A, PTPRO, DNAI2, SEMA3D, CDH2, MYH14, SCN8A, PRDM5, LAMP2, DLG2, SLC25A23, IFT80, ADAMTS20, CIMIP2C, OFD1, CYB5B, GNPDA2, PRRT2, HPSE2, CA8, DDX1, NOP2, PAPPA2, PPP1R16A, ARHGEF10L, NRXN3, LRRIQ1, WEE1, MBP, TNRC6A, TAFA1, MEGF11, TRANK1, ZNF532, PAK3, PRKCI, RCAN1, SYN3, ATP10D, EPC1, ADAM9, CACNA2D1, RBPMS, ARL15, TCF4, LDLRAD4, PPP2R2A, ANO2, GYPA, ARHGEF33, ARL6, GABRG3, SLC37A1, QKI, REST, TAFA4, FGD4, XRCC4, KDM4B, PPM1L, OCA2, CRACR2A, KCNK2, NOS1AP, ZNF486, ATR, DSC3, MGAT4D, PPHLN1, TMEM117, PLAC8, DCUN1D4, CARMIL1, HKDC1, XKR4, ZC3H11D, ZNF236, CDCA2, NUMA1, MAGI2, KIAA1210, TOMM34, SMARCC1, RAI14, SFMBT1, COL5A2, PLXNA4, SATL1, ADAMTS17, ZFAND6, CHST8, SMCO2, APLF, ALDH1A2, ADK, CACNA2D3, ADIPOR2, NKX1-1, PDGFRB, SIM2, KIF26B, RB1, LRP12, DNAAF11, DHX37, SGCD, ANO10, DNAJC1, CAPS2, OLFM2, SLC35F3, HAPLN3, CNOT3, STK38L, UPP2, CCDC91, TENM4, PRDM8, PCSK2, NEGR1, ZFHX3, SSBP2, MYT1L, FBN3, RNF11, TRPC5, ANKRD17, GRM3, GNL3L, DCLK2, EPB41, CDH8, ESR1, MIOS, ZNF3, TBL1XR1, GTPBP6, WWOX, CACNA1S, TMEM242, TMEM273, NRG3, RFC1, ERBB4, ALOX5, EP400, CCDC3, MEIS1, HEPHL1, CNTN4, LDHB, HOMER2, SHPRH, ACSL6, RUNX1, BRINP2, KCND2, TXNRD1, STXBP1, MYOCOS, GCN1, GPD1L, LANCL2, TTYH2, ERICH1, TMEM132C, MUC19, NRAP, NTRK2, KLHL4, EVI5, BRWD1, UBE2K, RXFP1, SEPTIN9, CIDEA, MAK, PGPEP1L, PDGFRA, LAMC2, HMGXB4, LRRK2, MACROD2, TENM3, ZNF107, ANKRD12, AOX1, ARID1B, ANK3, DIS3L2, PLA2G4A, INMT, MAP3K2, CAV1, KRAS, RANBP3, CDH22, LOXL1, ENAH, IRAG2, ZBTB33, TMEM178A, CCT4, SLCO1C1, MTRR, PDE4B, GRID1, CDH13, CELF1, UNC5B, NDUFA1, CA10, PPP2R5E, SEC22C, LRP1B, BASP1, GPBP1, AQR, HSPA4L, ITPR2, RSRC1, SLC25A26, KANSL1, MEIKIN, ANKRD55, SUCO, CDC25C, ULK4, CYTIP, CADPS2, PLCXD2, TTC33, USP25, ARB2A, SPATA18, DIP2A, DNAH6, SMIM14, KLF13, SSBP4, PDZRN4, PCDH9, ALLC, DNM3, TPST2, GNL1, SLC35A1, CDC42BPA, POMGNT1, TMEM192, WSB2, NWD2, LAMC1, ACTN1, PACRG, CNOT2, CYRIA, VPS50, RAB20, DPP6, RHAG, NELL2, GCSAML, GRIN2B, AQP11, GABRG1, GRIK2, NDUFB3, RXRA, STEAP1B, RABGAP1, MAP6D1, KIAA1217, SGCZ, PTPN2, FHIT, CMAS, ITPR1, CCDC149, OSBPL2, SLCO4C1, KCNJ8, VSNL1, TCEAL4, RBMS1, DACH2, TTC39B, GPC6, MTMR2, SLC39A11, STYXL1, SCUBE1, DCX, SRP72, AMN1, DENND4A, ANOS1, ANKIB1, AMBRA1, ZNF821, PIP4K2A, CNTNAP4, MUC16, ABHD3, CCND2, AGPAT4, EMP1, RPL18A, STEEP1, PID1, CLINT1, AHR, UBE2Q2, FOXJ2, ADIPOR1, PLBD1, MED30, PTPRM, CAMK1D, RPS6KA6, CEP112, SLCO1B3-SLCO1B7, UVRAG, PLOD1, RBMS3, NKAIN3, EPDR1, GASK1A, FBXL14, TFDP2, ATP1B4, ARSH, INO80, PTEN, CRB1, NLGN1, RAB6A, SCAPER, USP1, TNS3, CNTN5, AUTS2, MALT1, FAM133B, LMNTD1, AFF3, ATP2A1, RRBP1, ZFPM2, IL1RAPL2, OSBPL1A, TMEM128, OCIAD2, ARL13B, EPS15L1, RTKN2, TP53I11, PTPN1, CFAP61, ELOVL2, SMYD3, KMT2A, OPCML, FRMD4B, SLC44A5, ALG9, CUX1, HMCN2, BICD1, ANO5, PPP2R3C, SIRT1, CTNNA3, PLA2G4D, LDB2, KCNT2, SLC38A9, NRXN2, RBPJ, EGFR, SCARB1, PPIL2, CEP135, TSHZ2, SPECC1, TGIF1, ELMO1, SLC43A2, MICAL2, PTPN4, PLPP3, ACAN, F13B, ST7, SHISA6, DYNC1LI2, ABO, PATJ, CIB4, COL5A1, YJU2, CCDC32, MEOX2, TMEM255A, COL21A1, DDAH1, USP46, MYT1, SH2B2, SDK2, CUL4B, RYR3, CCDC126, CREBL2, PLEKHA6, SCN2A, MYO16, WNK3, KIRREL3, AHRR, PCNP, CNN3, GEMIN6, RSPH14, HUWE1, AHCYL2, MNAT1, GNAI1, PLCXD3, ETV6, PRKN, UNC5D, STAG2, ZNF687, NDUFA9, RLIM, UNC45B, SHB, USP2, SCUBE2, KLHL5, RUNDC3B, CSMD3, NLRC3, PCDH15, RNF144A, LNX1, SLC2A13, THUMPD2, CRACD, TRPM6, EVC2, APBB2, PLBD2, CTTNBP2, COL18A1, ADGRL3, PKD1L2, ATP2B2, OXR1, LPIN2, SGCB, SDF4, PAIP2B, INTS13, MARCHF1, NOX1, CNOT6L, ARAP1, NFXL1, LRRC56, CERT1, MOSMO, DYM, ARID1A, SLC15A2, PUS7, SCMH1, MCC, EPS8L2, TFEC, GAL3ST2, CCDC77, ERP27, ZNF33B, ADCY2, N4BP2L1, ATF7IP, PI4K2B, ADHFE1, CLOCK, USP44, SIN3B, KIT, AFG2A, FUBP3, DAB1, EXOC1, STAG1, WDR7, CRPPA, PRRX1, CLASP2, STIM2, PKP4, DNAH5, UBXN8, RBM46, SIPA1L2, PLEKHA5, CHRDL1, ATRX, BCAT1, TIAM2, UBN2, NRG1, ABHD12, EIF2AK3, ACER3, KLHL1, RTN4, PDCD6, MXRA5, WDR19, TSEN15, MALRD1, CAMSAP2, HIVEP2, GYS2, EPG5, GNGT1, ITGA2, TMEM59L, ADGRE3, BDH1, APOOL, GALK2, HDAC9, NTSR1, HSCB, MOK, PIEZO2, KLB, HECW1, OPHN1, PHOX2B, TRHDE, MEIG1, PSMC6, TTLL5, CTNND2, PRELID3B, PKIB, CSMD1, SETBP1, VAMP4, TBC1D8B, CAPZA2, C3orf70, CAMTA1, BABAM1, TWIST2, SPTBN1, PAGE2B, SYNE2, NLN, MAFG, NUFIP2, AMMECR1, POLN, CHAF1A, TANC2, YIPF7, RPS6KA2, SLC4A7, GPC5, MMS22L, CHST12, PRRC2C, TMEM63A, RBFOX3, IST1, ATP6V0E1, FUT8, PLEKHD1, SLC5A11, PEX14, RELCH, HIF3A, CHD5, CDK14, PTPRA, PAQR5, SREBF2, WDR1, VPS53, NICN1, TMEM131, TTBK2, RAPGEF5, PLD5, THRB, CYS1, MEGF6, RFX2, C8orf44-SGK3, CPNE8, APBA2, DENND5B, CYP51A1, CASP8AP2, CLCN1, SI, YAP1, KCNMB2, CDAN1, TMEM165, GOLM1, SH3BP4, HERC2, EDIL3, LRRC4C, SLCO1A2, SLC30A8, CHIC2, ZNF711, PDSS2, RORA, PNPLA8, IL19, PRDM4, KLF12, CFTR, AMTN, NTRK1, TEX44, PLAA, SMIM41, POU2F1, RTL9, LRP6, PDE3A, MPDZ, PYGB, ITGB3BP, GAREM1, MTUS2, TSPAN9, IGF1R, ZPLD1, DCDC1, ARHGAP24, LUZP2, SERPINB10, PIK3C2G, KLHL42, SCFD2, UNC13C, TATDN1, SPATA16, ZNF777, ANKRD11, ST6GAL1, SCEL, VAMP7, KREMEN1, CDH9, PTPRD, EPHA6, IBTK, FNDC7, SPINT1, ASTN2, MBOAT2, TECRL, USP38, SYBU, LAMB4, TNR, KIF27, PLA2R1, PCDH11X, AKAP8, PRKG2, BMPER, ADAP2, FIP1L1, CR1L, SHC3, TSPAN11, CDKL4, FAM133A, POU6F2, ME1, FRYL, PNPO, CPD, KLHDC1, FBH1, TLR2, PHF20L1, SRSF11, ERGIC2, ELAPOR2, F9, AKAP9, FGFR1OP2, ROBO1, NOP53, ZMAT3, IQSEC1, DNAJC10, MOCS2, SHF, SUMF1, NAALADL2, ADGRB3, ZHX2, RFX6, CDK6, TMTC1, UIMC1, SOS1, RERGL, ABHD2, CDH11, ATAD1, EIF3H, AFG2B, TNIK, SEH1L, CNGB3, NPAS3, CLEC16A, ACAP2, ZNF559-ZNF177, LRRC72, PIK3CB, CCDC30, RAMP1, PDE6B, DIAPH2, ZNF211, MAPK1, YARS2, IP6K1, CFDP1, FANCI, TMEM161B, BARX2, VPS26A, TNPO3, PALM2AKAP2, SKAP1, QSOX1, DHX57, CCDC117, EYS, SOX5, MYO1B, CWH43, ZFP28, PARD3B, TP53BP2, RGS17, IMMP2L, BMP5, PCYT1A, VWF, OTOF, SYNRG, TMPRSS15, OVCH1, CTNNA2, RANBP1, TRAPPC6B, ASPHD2, RP1, PAK2, CFAP300, GRIA1, FBXO22, NIPAL1, KCTD8, ESYT2, ERVMER34-1, GULP1, OCIAD1, RPL23, RSAD2, TES, IPO8, PTK2B, COMMD10, CACNA2D4, COG5, FGF13, CELF4, GRIN2C, SLC6A3, PHAX, PPP6R3, PIK3R3, DEDD, CELF2, GRID2, FAT3, COX7B2, TTC27, SRD5A3, STRN3, DPP10, LRFN5, GALM, SYNPR, GPR107, RALYL, SPMAP2L, PRMT8, CSNK1D, COLEC10, FAM168A, CAVIN2, RAC2, MTFMT, CCSER1, PTPRS, BTBD9, TMEM164, PARP1, FAR2, ARPP21, GRM8, SLC12A6, GRIN2A, PLCZ1, CHL1, LIN52, GXYLT1, ZNF514, SPDYE3, SCLT1, PARP8

Column: 41588_2025_2097_MOESM4_ESM.xlsx-Supplementary_table_8-Unnamed_21; 41588_2025_2097_MOESM4_ESM.xlsx-Supplementary_table_8-Unnamed_22
Genes (903): ZNF827, GRIN2A, IPO8, MAGEA8, DENND3, NCAPG2, USP13, LMNTD2, ALG13, EXOC1, CALD1, ROBO2, MAPK10, FIP1L1, RANBP3, HK1, TSLIG3A, KDM6A, PEX5L, PARD3B, NIPAL2, SNX9, LINGO2, EGFR, RIMS1, NKAIN3, CDK5RAP2, CCDC88C, MAML2, KIF21A, TG, PTAR1, ATRX, ASTN2, LY75-CD302, GYPA, HERPUD2, MEI4, MIOS, UNC45B, TMTC1, FOXP2, NAALADL2, PRDM11, RAB3GAP2, RIMS2, OR52E4, PGLS, MICAL3, KREMEN1, CLOCK, AGK, IBTK, SYCP2, UBN2, SAMD9, TRAPPC8, YTHDF3, CHD7, ADAMTS12, UBE3C, GNGT1, RASSF5, UNC5B, SYBU, PDGFRA, ARHGAP10, WDR70, CTIF, FBXO33, IKBKG, AKAP9, PKP4, JAZF1, PDSS2, PLG, IGFBP7, KCNQ3, PDE9A, CUX1, FHIT, ITPR2, SLC25A53, APBA2, AGAP1, DYNC2I1, ZC3H3, SPDYE3, CYS1, CACNA2D3, ZFPM2, DSC3, ASB3, DNAJC18, DUSP26, CD96, SAP30BP, CNTN4, PDGFRB, TSBP1, DCDC2, MAP4K3, CCDC148, ZNF91, MMP16, RMI1, UNC119, CDH10, ZNHIT6, COL4A4, RCAN1, TRAPPC9, CHD5, CFAP90, ELF2, SUCO, LONP1, DCUN1D4, OSBPL1A, SMAD6, IQSEC1, MCTP2, CELF1, PPIL2, CCDC3, CAMK2B, VPS13B, EPHA6, HS6ST2, PPFIBP1, MXRA7, HUNK, ARHGEF3, PRPF40A, CHD1L, CTNND2, RESF1, SGK3, ZNF345, CHIC2, CA10, FTO, FGF13, EXD3, DNM3, MROH7, ZNF85, HDAC9, USP25, IGF1R, ERH, NUGGC, FAM227B, STXBP1, PDE10A, MARCHF1, MCM3AP, SLC2A13, TPK1, ZFAND6, TAL1, RASSF8, KCNU1, RBM47, NMU, VEGFD, LSM8, RUNDC3B, SPATA16, HMX1, CNKSR2, IL1RAPL2, STEAP1B, RAD50, DNAI2, RNF26, TIAM2, SNTB1, ZNF236, PTPN1, CTCFL, SAMD12, IQGAP2, VAMP7, KDM5B, TENT5A, LY75, CYTH4, ADAMTSL1, CXXC5, LMNTD1, KCNIP4, SLC22A2, IL1RAP, KANSL1, SHC3, SMIM41, FER1L6, UBE2D2, GRIN2B, WASL, ZBBX, PPP1R1C, FBN3, SRSF7, TIGAR, KHNYN, EYA2, APOOL, EPHA5, TEC, RAB23, YARS2, MYSM1, STK33, PHYHIPL, SYT14, SEMA3A, CA8, TRHDE, CARMIL1, EIF3H, LGR4, WDR33, CDKL4, TBX20, PLD5, NRCAM, DHX57, EYA4, SSPN, ABCB1, PDZD2, LRRFIP1, MAF, SYT2, SLC9B2, COLGALT2, DYM, CRB1, MYH14, ARL15, TENM1, CDH18, EVC2, UNC13C, FUBP3, GSAP, RASA1, NSUN6, ANKRD11, ATP6V0D2, HOOK3, DKK2, TP63, PPIG, OSBPL2, CSMD1, NKX1-1, SNX18, TRIM66, LRRD1, COMMD10, PHYKPL, ARPP21, TMEM179, ADRA2B, RPIA, UNC5A, WDFY3, ERICH3, CMYA5, WWOX, MIMS1, BMP7, DIS3L2, DDX11, RAC2, CDH2, CIMIP2C, MAP3K1, NNT, FRMPD1, COL20A1, MALT1, TNFRSF9, MEGF6, TMEM248, PREX2, SPTBN1, RANGAP1, FGFR1OP2, ELL, GPR149, HIVEP2, CLRN2, MEOX2, PPP2R3B, THSD7B, PACS1, PPP1R9A, ETFRF1, GLI3, AGBL1, MAPK1, SNAPC4, PRRX2, VIPR2, GRB10, ZDHHC7, LRRN1, LAMC1, SYN3, KCTD8, SEPTIN9, SHISA9, LRRK1, AMTN, UPP2, MTFMT, NRXN1, GABRB1, QKI, EYS, FRYL, DHX29, PARP8, GRM8, COA1, CDH8, OXR1, GEMIN6, GABRG3, ZNF451, PACRG, SGCZ, PALM2AKAP2, NOA1, ARHGAP35, KCNMB2, ADAMTS17, SLC23A2, PCMTD2, FYB1, ERP44, TMEM132B, GRID2, NDUFAF7, GRIK2, SLC38A9, STEEP1, AGMO, APBB2, FAM131B, PPP2R5E, RNF113A, KCNK2, GATA6, ITGB6, ZW10, RORB, AHCYL2, SCN2A, KCNMA1, POU6F2, NRG1, COL4A6, CNTN5, GPR179, NEK11, BICD1, TTLL12, CORIN, TMEM242, NSG2, NEGR1, SUGCT, GRIA3, TRPV5, PARD3, TOX, ALG9, TCF24, SINHCAF, SPMAP2L, CDS1, DNAH5, SIL1, RPL23, KIF19, STRN3, PPHLN1, RBFOX1, DSTYK, CEP85L, ENPP3, LRP1B, ASAP2, CNTN2, RAPGEF6, ANKRD55, DOCK10, FRAS1, GPR85, CRTAC1, TADA1, TMEM178A, GNA14, BID, SOS1, NECAB1, CRACR2A, SPIDR, CDH7, NFATC1, UNC5D, SLC25A48, DIAPH2, MYBPC1, LRP12, PCNP, MOSMO, ZNF609, CADPS2, RIMBP2, MAP2, SPATA18, SLC10A7, IRAG2, ARHGEF33, IFT80, NPR3, RBFOX3, ATP2A1, VPS8, SPECC1, SMCO2, CAMSAP1, CYTIP, PHLPP1, GABRA2, TBL1XR1, TSNARE1, IL31RA, CDC25C, MROH2B, IGSF1, ERMARD, TCF7L1, FAR2, BRINP3, FAT1, ARL6IP1, COL4A3, FAM133B, ZNF267, ADGRL3, RBPJ, SLC37A1, BASP1, CCDC117, ST6GAL1, ANKRD31, TRPC5, MYO1B, LUZP2, MAGED1, ARB2A, ANO2, SNTG1, CADPS, KIT, CR1L, MSR1, RBMS1, SLCO4C1, CCDC169, MYT1, PCYT1A, IRF2, PTPRK, COG5, SGCD, TCF4, LARS2, AMN1, ACVR1C, PCOLCE2, ANK3, HSPA4L, RALGPS1, MTRR, ARAP1, DNAH10, SRD5A3, PLEKHA5, CRACD, UNC13B, NRG3, MTA3, ADGRB1, SLC5A1, FBXL7, PATJ, SMOC2, DTNBP1, DR1, CLCN1, XKR4, STK38L, STPG2, SPINT1, PDE1A, RTN4, ENOX2, TULP4, HBP1, FGD4, SI, TMEM156, AKNAD1, RRBP1, EP400, CACNG2, VTI1A, OTUD7A, PALLD, SDCCAG8, CFAP299, SOX18, PROX1, VSNL1, CACNA1D, FGF12, SETBP1, YAF2, DOCK4, PDCL2, CHAF1A, SCEL, MCF2, DPP10, MAGI2, SSBP4, CAPZA2, PSMG4, RAB6A, JAM3, GRTP1, CAVIN2, PLA2R1, TP53I11, NCAM2, SRRM4, GAREM1, LAMP2, ARHGAP39, NDUFAF5, PAWR, SDK2, NPAS3, ERGIC2, MYBL2, TPRG1, KDR, IGF2BP2, DNAI7, HKDC1, VOPP1, KIF26B, RAB37, GATA5, NLGN1, ZNF93, HMCN2, BCAT1, SYTL4, COX10, ADGB, TRAK2, COLEC10, CPNE8, HERC2, ADAM9, TSPAN18, SLC22A23, ITPR1, HUWE1, STRIP2, RP1, OTOF, DYNC2H1, SHISA6, KCNE3, TMEM255A, CALY, ACER3, GLOD4, ZNF638, DACH2, CDK6, SSC5D, KHDRBS3, ANP32B, ANKMY2, MEIKIN, NAV3, PLS3, TTLL5, TANC2, TMEM165, COL5A1, ZNF777, ITGA2, GPBP1, MOSPD1, CDC20B, TGOLN2, MEI1, ELMO1, UBE2O, SUMF1, FXR1, ESRP1, DYNC1LI2, GMDS, ATP1B4, SYNPR, ADAMTS20, GRIN2C, GRIA2, MBNL3, CD36, GALM, DNAH14, SKAP1, ADGRB3, AUTS2, CSMD3, CCDC91, KLHL4, BRINP1, RNF144A, RBPMS, SP3, EOGT, OCRL, MCM9, KLHL13, POT1, DDX31, EMP1, CELF2, GAL3ST2, SHB, AMMECR1, PTPRD, GPC6, LNX1, EBAG9, SLC15A2, TNC, AFG2B, RAB9B, ANO10, TBC1D2, NELL2, GCH1, GOLM2, PUDP, NLRC5, ATF6, PAK3, TMEM132C, GRM3, CASK, IP6K1, ZNF532, SLC22A16, BLVRA, MACROD2, PLXNA4, GAPVD1, PTHLH, ATP6V0E1, ACVR1, ANKRD17, ITGAE, REST, ACTN1, ACSL4, LRP6, ASPH, MACROH2A2, CEP135, MDFIC, ERBB4, RXFP1, MINPP1, AMBRA1, RTTN, SORCS1, ADCY9, PCDH15, NOL8, TUBGCP6, GRM1, PTPRS, PLPP1, EFCAB6, CHRDL1, SOX5, UTP23, ESRRG, ZDHHC14, DLG2, OCA2, CARM1, MASP1, MAP3K2, GSX2, ZNF536, HOPX, TECRL, ZNRF2, VIL1, RBMS3, HHATL, TNS3, CTNNA1, CIB4, ARHGEF11, NDUFA10, ARHGAP24, HADHA, XIAP, IMMP2L, RXRA, SLC30A8, FRMPD4, BCAR3, PUM1, ZBTB33, SCN8A, KMT2A, UBE2D3, KIF13A, EXOC4, SMIM14, GML, EPC1, CCSER1, SLAIN2, JAKMIP3, CBLL1, TPST1, ATG10, STIM2, EPDR1, CYRIA, BMAL2, XDH, MANSC4, MRPS35, RELN, PLAA, SMS, CDH4, SEC16A, TNPO3, RFC4, TENM3, ZNF7, GPC5, CNTN1, SAMD3, MCCC1, PIEZO2, COL5A2, ST8SIA1, ROR2, CCDC171, SLC4A10, TRPM6, LTBP1, RTKN2, MLLT3, PHAX, SORBS2, CD46, MMS22L, LMBR1, ATP11C, MTREX, RANBP1, EPS8, C3orf70, CEP43, RTL9, ADAM2, PTEN, PMEPA1, PIK3CB, FUT8, EDIL3, RABGAP1L, NT5DC1, CENPI, COLGALT1, RTF2, CDH13, PCDH11X, KDM4C, TOR1AIP2, SERPINB10, IARS1, NFXL1, FOXN3, SLC6A3, LPP, COL24A1, THUMPD2, THRB, SHANK2, SRGAP2, TM7SF3, MR1, PPP1R10, SCG5, IL1RAPL1, LRP8, TMPRSS6, ACTN2, POF1B, RNF216, DDX4, AFG1L, PDZRN4, CNGB3, TSPAN11, PFKFB3, MAN1C1, EML5, ELAVL1, NEDD9, CNOT6L, SLC35F3, PDCL3, BRWD1, NOM1, CEMIP2, PPL, APOLD1, TANC1, NDUFS4, EBNA1BP2, SCFD2, TNR, TAFA4, RNF11, RBM5, LSAMP, DGKG, NF1, SLC9A6, SLC25A26, BCAS3, SHF, PDZRN3, SIRPA, OVCH1, HTR5A, CCDC77, CDH22, CNTNAP2, SKIC3, SRPK2, LRRC4C, ADNP2, GNL3L, BPIFC, PCDH19, EVPL, BICRA, ZNF766, GNA12, SCARB1, ATR, DENND5B, ANTXR1, PLCE1, NBAS, AK9, ZNF707, SRP72, PLCB4, NEURL1, PAICS, MAP3K13, COX16, BCLAF1, LIPN, SIN3B

Column: 41588_2025_2097_MOESM4_ESM.xlsx-Supplementary_table_10-Unnamed_11
Genes (15): H3-3A, PIK3CA, POLE, ARID1A, CSMD3, PTEN, ATR, APC, ARHGEF10L, CREBBP, NF1, TP53, MSH6, DNM2, PTPRC

Column: 41588_2025_2097_MOESM4_ESM.xlsx-Supplementary_table_12-Unnamed_8
Genes (15): KDR, KIT, MYCN, EGFR, CDK6, MAP3K1, FIP1L1, IRS4, KRAS, SOX2, NUTM1, PPFIBP1, ABL2, MLLT3, PTEN

Column: 41588_2025_2097_MOESM4_ESM.xlsx-Supplementary_table_12-Unnamed_9
Genes (5): PTEN, ATRX, MAP3K1, CDKN2A, IRS4

Column: 41588_2025_2097_MOESM4_ESM.xlsx-Supplementary_table_14-Unnamed_12; 41588_2025_2097_MOESM4_ESM.xlsx-Supplementary_table_14-Unnamed_13
Genes (36): ZFHX3, USP44, ZNF514, IGF2BP2, RBM46, RB1, CREBBP, ATR, LRP1B, LAMB4, ATAD1, ARID1B, SKIL, ARHGEF10L, ATRX, PRKCI, KCNMB2, PTEN, ERBB4, CSMD3, TBL1XR1, ARID1A, ESR1, QKI, CNOT3, ADGRE3, ANOS1, PHOX2B, NAALADL2, GPC5, STAG1, STAG2, PIK3R1, LAMC2, PDGFRA, ADAP2

Column: 41588_2025_2097_MOESM4_ESM.xlsx-Supplementary_table_14-Unnamed_21; 41588_2025_2097_MOESM4_ESM.xlsx-Supplementary_table_14-Unnamed_22
Genes (32): TBL1XR1, GPC5, ATRX, LRRFIP1, CUX1, PDGFRA, POT1, SIRPA, LRP1B, TPRG1, ERBB4, PDZRN3, NAALADL2, CNTNAP2, MAP3K1, TMEM242, ATR, CSMD3, FAT1, KDM6A, CDH10, TP63, PPIG, IGF2BP2, NF1, PTEN, SMOC2, GPC6, ROBO2, ANKRD31, MAP3K13, ZDHHC14

Column: 41588_2025_2097_MOESM4_ESM.xlsx-Supplementary_table_14-Unnamed_34
Genes (19): ARHGEF10L, ATR, STAG2, MAP3K1, GPC5, MAP3K13, ATRX, PIK3R1, POT1, ERBB4, IGF2BP2, PTEN, ARID1B, TBL1XR1, SIRPA, CSMD3, QKI, LRP1B, NF1
